Paper: PMC12781609
Source: Rummagene, which extracts columns of genes from supplementary tables. Genes are given as human symbols even where the study used another organism, and not in the table's order.

Column: 12964_2025_Article_2571.nxml-Table_1-Gene_symbol
Genes (8): IL32 IL1B CXCL5 CPA4 CAVIN2 CXCL1 ICAM1 CXCL8
